Paper: PMC5342798
Gene lists read by software from the paper's tables and supplementary files (Rummagene). Names were converted to human gene symbols, whatever the organism studied; row order is not kept.

Column: oncotarget-07-76087.nxml--Gene
Caption: A closer look at the differential expression of IL-**1**  Differential Expression of IL-1 Pathway Genes in Erlotinib-Resistant (ER) versus Erlotinib-Sensitive (ES) HNSCC cellsFaDuIL1AIL1BIL1RNIL1R1IL1R2IL1RAPIRAK1IRAK4MYD88TOLLIPTRAF6CCL2DUSP1IL8NFKBIAPTGS2
Genes (16): IL1A, IL1R2, IRAK4, IL1RAP, TRAF6, PTGS2, TOLLIP, MYD88, DUSP1, CXCL8, NFKBIA, IL1B, CCL2, IL1RN, IRAK1, IL1R1
